Source: Rummagene, which extracts columns of genes from supplementary tables. Genes are given as human symbols even where the study used another organism, and not in the table's order.

Genes (16): SIRPA ARHGEF1 BIN1 PTK2B NADK RPS6KA1 PCBP2 TRAPPC2L MAPRE2 POM121C PARVG FAHD2B PARL LIMS1 CYBA XRCC5
Column: 41467_2020_20848_MOESM11_ESM.xlsx-Supplementary_Data_8-Unnamed_1
Caption: diffEEJs identified by both limma/diffSplice and JunctionSeq could be confirmed using qRT-PCR (Supplementary Data **8**)  Supplementary Data 8

Genes (912): PRXL2A MSRB3 API5 ACP2 TLCD1 MLST8 EHHADH DCLRE1C MRPS10 EML4 CSNK1G2 NCAPD2 EPOR UPF3A TARBP1 KIZ WASHC2C IFT122 ASIC1 PTGS1 ABCA3 PIGU NPM1 ZNF641 RPAIN GOLGA8N MYBL2 TRIM8 TFR2 USP2 PLAU HOMER1 FBXO25 PIGN PRPF19 GNPTG ARSD HMGB3 ZNF512B IFRD1 PIK3R2 PHKA2 BCLAF1 CHLSN C1orf198 TPRA1 ST3GAL4 THUMPD3 LNPK NOP56 NME1-NME2 MAPRE2 CIT CCDC159 MAST2 FMR1 RBIS HECTD1 DHCR24 LPCAT2 GGT7 TNFRSF10B CDCA7L TRAPPC2 PPIL2 GNA11 GAK GAPT MT1A AKAP1 CAT STARD4 SEC31B ALAS1 GRINA ITPR2 ANLN HDGFL2 CILK1 HNRNPH1 STAR EXOC5 TMEM9 ZBTB47 GATM MLC1 LTBP4 WDR43 RSPRY1 KLHL12 SLC29A3 MTMR8 CAST GRIK5 EVC2 TM7SF2 FECH STXBP5 LRP8 ARRDC2 ELAVL1 QTGAL LIN7A RNF207 DZIP1L SYCP2 ACTN1 CLASP2 ENTPD7 ARHGAP22 GPHRB FNDC3B RPL14 REEP6 ZNF473 ICA1 COPG2 MBOAT2 ANGEL2 MAP3K15 USP10 TBX1 CGREF1 ITPA USP33 CLASP1 TRIP11 ARHGEF9 CD81 ACSS1 INTS1 SLC2A5 PDAP1 CCDC106 UBXN2B PIAS3 HTRA3 TNPO1 ARHGAP32 PCBD1 CAPN2 SLC8B1 GOLGA8O TJP2 EPHA1 CAPZA2 TBC1D22B ACOT7 ACACB CROCC RAB3GAP2 ZNF3 CCZ1B TBC1D30 RNF145 FLNA PSRC1 NBPF1 TLE3 LRATD2 CTIF DLG1 COL4A5 PRRT3 UBE2L3 SLC39A11 CHCHD7 PHGDH DLL3 CCDC88B TNS1 SRPX PGGT1B RBBP4 APIP TESMIN SEPTIN7 ZNF638 IDE IGF2R UAP1 IKBKE TOR1AIP1 RINL NCR3LG1 STAP1 MYB IQCB1 MAU2 RAB3D SMC4 PSME4 ARL9 STING1 IP6K2 COL23A1 UGGT1 SPNS3 SFMBT1 ICMT EIF3G CCDC6 P4HA2 CES3 POMT1 WDR35 ATP8B4 PNP CHCHD6 TRIQK HUWE1 PLS3 TGM5 ATAD5 PRMT2IP USO1 BBS4 ALDH1L2 SECISBP2L ITGA4 P3H4 PBK RIOX2 IGFBP2 SLC39A8 BSPRY VSIR GLT8D1 DMXL2 BAG3 TLN1 KIF11 TBC1D5 COL9A2 TRAK1 CNTROB SLC16A3 ABHD11 GPHN DDAH1 TSPAN5 RTN3 COX6C SYTL1 LDLRAP1 ATM SFXN1 CCDC186 NUF2 LZTR1 SRRM1 GSTM3 RASA3 CHST12 NETO2 DENND1A PPIC SEC63 SMPDL3B DOLPP1 TMEM9B EAF2 ANXA3 PRKCI TOP6BL AFDN TTLL1 STK39 MED20 AP3M1 TSKS FSAF1 CD82 WSB1 MRPS5 BAG2 HLTF BRCC3 ZMYM4 SFXN2 ARFGAP3 PPP1R16A KLC2 CD33 EDEM1 DPY19L1 TRIM33 ATP2A3 TSC1 PODXL2 RPL27A PPFIA3 ATP13A2 ETFB DOK4 MYO9B MYO1B KDM1B PPID TMEM209 CTSD MFSD1 KTN1 FANCI ARHGEF39 SCP2 MPHOSPH6 ZCCHC2 C2orf76 TMEM45A VPS26A FERMT1 NMNAT3 NEURL1 NEIL3 TRIM54 PDLIM2 TKFC TPT1 DHCR7 HNRNPUL1 CABIN1 YBX3 PVR CRTC1 L3MBTL2 TAF5 P4HA1 RFC1 ZNF184 SPR SLC29A2 ASB13 ENTPD6 SRPK1 ARHGAP33 HIKESHI EBP IRX3 SLC15A2 EVI5L SMU1 EMID1 EIF4B WDR91 INPP5A ECE1 TNFRSF1A MEGF6 CLN5 PLB1 NARS2 EIF2S3 SLC38A7 ROBO1 HIPK2 NTAQ1 PIP4K2C NT5DC2 PDE1B PCBP4 FBN2 TTYH2 MNMIP1 VILL SPN PLCB2 ANKRD11 PCSK7 ZNF140 TTC27 KIFAP3 SLC45A4 ASRGL1 ACSL1 GAB3 OLA1 LDAF1 CTSF EXOC6 TSEN15 DNMT3B DLGAP5 ABCC1 GOLGA8R XPOT SLC22A5 LIPE SPINT1 RPS11 CXCL8 PPIF USP32 RLF SLC26A6 EEF1A1 PTPRF EIF2B5 KHDRBS3 NDFIP1 TNNT1 LGALS12 SELENOI RBM12B WDFY4 VIRMA TMBIM6 TRPM7 KLHL21 NBPF3 HCN2 RPL19 PRELID3A TMEM245 RNFT1 MAN2B1 DNAJC3 MSRB1 PRPSAP2 PGM1 HSP90AA1 FOXP4 SLC35A3 TRAPPC8 FN3K DYSF C6orf89 PTPN7 STAG3 TM7SF3 PLBD2 ENOSF1 MT1G DMAC2 CLMB OBSCN SUCLG2 MEF2C CLIP2 RRBP1 ZNF273 SESN2 IGF2BP2 KDM5A CNOT3 WDFY3 NFKBIA EIF2B4 CD164 HEATR6 RPLP0 YTHDC2 MSI2 QSOX1 OAT PITPNM1 TSLIG1 CDC27 SERPINB10 SFT2D1 CBFB TMEM273 CALR STRADB LRRCC1 BRCA1 ERI1 RUNX3 SYMPK ZNF711 IL17RE DEPTOR DRAM2 CETN3 RPL29 DNAJC1 HSPA4L NOL4L INSIG2 PTPN22 CEP57 AGMAT GTF2IRD1 HYCC1 PARP4 PDS5A CCDC34 MYO15B CPNE2 CRISPLD1 ITGAE UGP2 AK2 ANKRD22 STK10 EDEM3 RPL7 IFFO1 TESC DIP2A COMMD7 CC2D1A SLC12A9 USP20 TBK1 SLAIN1 PIWIL4 TSLIG2 GBA2 RIN3 CABLES1 HSDL2 NIPAL2 DSG2 PSTPIP1 GNL3L ATP9B ADARB1 DOCK11 RPL13A NCAPG PIP5K1A AP3B1 TMEM14A SLC68A1 CDK14 RPS27A CRY1 SH3BP1 CCNY SUMO1 APEX1 CCDC91 SCD CEP63 ANKS6 MFN2 GAPDH NBEAL2 STYXL1 OSGEP RPL3 TPI1 DENND3 PLIN3 ACP6 PIM1 TTC38 ZNF567 LRP10 ALDOA HOOK2 DIXDC1 RPSA VPS13A ADCY7 ABCA2 C1orf122 ACTR5 LAPTM4B TOP2A SLC16A1 NACA SNX20 HDGFL3 HEMK1 TMEM92 LIMK1 THBS3 RPS6KB2 P3H3 PAWR NDUFV2 COCH DYNLT3 PBRM1 KIF14 STX18 CPNE1 AFF2 ELOVL3 NISCH ZNF609 DAG1 MFF NEDD4 PLXNA1 PIR KCNK5 VPS8 CBX8 PABPC1L PARL RAB3IP MECP2 FAM184B ZFAND2A TSPAN17 DDX46 MANEAL PYROXD1 ASB8 SMIM30 PTPN11 EIF5A2 SLC35B4 OBI1 RARS2 HNRNPA3 YME1L1 HMGN5 KANK2 CUEDC2 ARID1B TTC28 MTARC1 PARD3 VLDLR RPS6KA1 ERCC6 DEPDC1B SCD5 IGSF10 NFYA SNRPD1 NCDN COX18 BRF1 OXNAD1 IPO7 NSMF TAOK3 BLTP3A DPP7 LDLRAD3 IGF1R CA2 RALBP1 PDLIM7 NUP50 EIF4G3 GOT1 FKBP14 GOLM1 ARHGAP45 ZC3H4 RUNDC1 CLUH TATDN1 CD300LF TOM1L1 CHAF1A SORT1 GCAT MRPL52 WDR83 MDN1 PTER CEP152 DYNC1LI1 RBBP5 SLC25A23 RFX2 DNAH14 LZIC PRIM2 NUCB1 ARMC5 DCPS AKR1B1 DSC2 MCCC1 FAHD2B GPT2 NAP1L1 DCP2 HSH2D PICALM PHKA1 CTSH PUS7L KRR1 ANKRD27 ARRDC4 CCDC90B PLXNA3 NTMT1 MYCBP2 POM121C ARHGAP9 ATXN7L1 PLEC ECHDC2 POLE4 MLF1 SIRT5 RPS6 APOOL GPR162 CERS1 STIL APOBEC3A SLC75A1 RAB40B NRBP2 MAP3K21 SIGLEC12 SLC36A4 COX7C LNPEP SFXN4 PWP2 ESPL1 CNOT7 ADPGK PTK2B PROS1 ABI1 ALAD MUC19 PGBD2 PLXNB1 TMEM131L RPS8 RPL36A U2SURP SREBF1 TMED4 CTNNAL1 UBE2E3 PODXL USP48 CCDC85C TXNRD2 CFAP119 THUMPD2 SLC7A2 RPP38 DDIAS ZBTB24 TOR1B TSPOAP1 TRIM65 KIF21B FZR1 CANX ADAMTSL4 JMY ARL2 IMMT COL18A1 C1RL FH ACSM3 CDH2 TTC8 NIPAL3 P4HB PLD1 CCNG1 RECK SNRPD3 ERCC2 PPA1 TMX1 BRWD1 DOCK6 ZNF692 EXOSC4 WDSUB1 BAHCC1 TMEM135 ALKBH2 CUX1 ICAM3 BTBD3 GCLM SNAP47 NEDD1 LRSAM1 COMMD3-BMI1 PTPRG PPFIBP1 ZC3HAV1 ZNRF3 PPIH SPRING1 XRCC5 KDM4A GPBP1 NXPE3 CCDC112 CMBL MDFI VWA8 SNX10 DDIT3 CD59 MRC2 KIF21A CCND3 INPP5B MAD1L1 IDH3G EVC PSAT1 SEC11C KLHL35 VDAC2 EIF5 PLPPR3 PITRM1 NXF3 ELP1 SLC39A14 USP45 RNASE2 SMCO4 CLEC4D STXBP3 CTSG PER3 EIF1AX ARMH1 PA2G4 HSPA8 ZNF354A TTC3 IL12RB2 PTPRA WNK1 WDR18 PINK1 PRR11 PLCG2 RPL22 PC CHD7 TBL1XR1 EWSR1 FIG4 AP1G1 PRSS57 DBN1 NPAS1 GOLGA8B C19orf38 FBXO6 DROSHA MED24 DNAJC19 PDZD8 LARP4 DNAJC16 GMDS BZW1 PHF7 NEK4 PPAT PECAM1 SGPL1 SLC38A10 RUNX1T1 SSX2IP SLC40A1 GPRC5C ATP8B3 EPCAM LRPPRC TREX2 ENPP4 RPL5 GFI1 C11orf21 BCL9 TMEM38B LAMP2 COMMD10 TBCD CLGN SLC29A1 AIF1 UBTD2 DDIT4 ABHD14A TMEM106C CSF2RB SREK1IP1 GPR160 TRIM32 NUCB2 NRDC MRTO4 CAPRIN2 ZNF317 DEPDC1 TMSB4X OS9 TCF25 JAM3 ZNF385A UBAP2 PLA2G6 TRAPPC2L HADHB CELSR3 MRPL10 CDK5RAP2 TSPAN32 RAB3A MTMR4 TEF
Column: 41467_2020_20848_MOESM13_ESM.xlsx-Supplementary_Data_10-Unnamed_13
Caption: end we analyzed RNA-Seq data from normal CD34-positive cells obtained from human bone marrow (GSE**10**)  Supplementary Data 10

Genes (1309): CRTC3 CORO1B ACOX1 CRACD LIMD1 RERE TCF3 WT1 SQSTM1 CD69 PSMA1 XRCC1 WDR45B RRP12 MAN2B1 PIGF EIF2S2 SLC12A9 ELANE TRAM1 CTSS HSPD1 ENTPD1 ALKBH3 FCER1G HDAC9 ARMCX1 MSH6 CCND1 UBB PIN4 ACSF2 HBP1 RARS2 SPA17 PRSS57 FUOM GPRC5C AP3M2 BCAT1 NAV1 TBC1D8 DGLUCY ST3GAL4 P4HB RPTOR ARC NCAPG2 CCDC50 IFI16 RPSA CDCA7 MTF2 GGTA1 SDR39U1 SON LSM7 CTDSPL DPH5 VWCE PIK3AP1 BCR HPSE RHOBTB3 IPO13 SLC35D2 RRAS SNX9 BTG3 PSME2 ZFYVE21 SLC3A2 RPL23A HMG20B ZMAT1 MAD2L1 BIRC5 SKA3 ISYNA1 RAB31 HNRNPUL1 UBE2L3 CD74 AKNA PDE4B GTF2IRD1 PAFAH2 POLRMT DROSHA RUFY1 SCUBE1 SEMA4B PARD3 PDE7A NAB1 IGFBP7 LIN9 PLD4 MGRN1 ARAP2 LDHA HAGH RPS14 SIAE ESYT1 DAPK1 PROSER2 PAICS ENGASE ZNF518A SCMH1 CERK ELF1 GSN PSMA4 WRN ADAM9 CDCA2 RPL18A DHTKD1 TSPOAP1 ADGRA3 CST3 ZMIZ2 RPS20 SBNO1 CNTRL MACROD1 CTDSP1 CLCN3 MYD88 UTP4 SFMBT2 EXO1 TRIO PUS1 MACF1 OGFRL1 TPCN2 ZFYVE27 CDR2 KRI1 SMTN SNRPG R3HDM4 PLEKHG2 C18orf32 PPP2R2D SVOPL VSIG4 ERI3 EEF1A1 SLAMF8 ATP5MK UBL5 CYTH3 NBPF19 LIG1 KLRG2 CNDP2 WDR1 UFL1 SDC1 VPS13C FCHO2 TBCD PRKCA GMCL1 NHERF1 RIPOR1 SLC45A3 XPA ERG CERS4 CD34 THNSL1 PPP1R12C RNF6 TOX TGIF2 ITGA6 DTWD1 SLC38A1 SSBP2 TECPR2 RBM23 LMAN1 PARP2 MEF2A SZT2 ZDHHC12 RAB6B RCBTB2 HMGA1 MDN1 EPHB4 EGLN1 SLC35B1 RECQL4 PARP12 ABHD4 TLE3 FAM91A1 ITGA5 UBE2E1 WDR18 SDHAF4 REEP5 TOM1 RNF138 ADPGK GRN CEP131 NOC3L ARL5B NRROS ZFAND6 SMUG1 PLOD3 PRELID1 UBA5 JARID2 RUFY3 PLEKHO1 IQGAP1 HS1BP3 TERF1 MEST INTS14 GPAT4 YWHAQ CCNE2 PIK3CA LYZ FAM216A B2M MDK CARHSP1 GNG2 HNRNPF MRPL43 MPND SH3PXD2A UGGT1 PTGES3 SLC25A19 IRF5 CKB ARHGEF7 EFR3A SLC44A2 MPRIP SEC31B VGLL4 ARHGEF40 RPL39L CD58 PRKAG2 JAK3 FAM135A UBE3C PRKD3 ORAI2 RNASEH1 PARK7 SEPTIN5 SNX25 KIF13B MARCHF8 ST6GALNAC6 UBP1 AIF1L CALML4 MAP7D3 PNN MOV10 ZNF7 RNPS1 HSP90B1 SLBP NEDD1 NME1-NME2 ADPRM FZD6 GHITM GPAT2 ACBD3 LRRC8A STAP1 RGS19 NRXN2 TMEM263 TUBB RPS6 PALS2 NPR3 RPS3A IRF8 RACGAP1 IL17RA PRELID3A NGDN ABHD12 SUPT5H FYB1 ERBIN KHDC4 HNRNPK RPS17 RPL6 BUB1B ADAM12 KIFAP3 HLX ABHD17C PLCG1 MBNL1 ATG4C ACLY HMGA2 SLC35H1 CCNE1 CDC20 KLC1 PTH2R EZR PREX1 CCDC91 MLLT3 TMEM126B PCSK6 MPP1 ANPEP SLC17A9 DLK1 S100A11 SCML2 MAP2K2 KLF16 SMAD1 NFIX FRMD6 LRWD1 B4GALT2 ZDHHC11B RAD54B DNAJC8 DGKZ ARHGAP23 STX8 AFAP1 NINL CSNK1E PUM2 BRMS1L CLIC4 PDK1 GLG1 ATPSCKMT SNX1 CD180 CUX1 HNRNPA3 GSTM4 HSD17B4 CCNJ PIK3C2B PTGER4 MKRN2 NRP1 SMYD3 CLEC11A DUSP2 TMCO6 TIPE2 APOBEC3G USP13 CD99 BTAF1 FOXN3 EIF2B5 TMC8 SAP30 PDS5A ABCB1 ACO2 GSTM2 ACOT9 TMEM268 STX7 GPA33 RAB34 ETS2 TPT1 NADK MAP4K4 SMIM24 SYCP2 CACNA2D4 TBC1D15 ATF7IP2 MMP14 POLE2 PXYLP1 LY75-CD302 SH2B3 NAE1 BNIP2 CALCOCO2 USP5 FBRSL1 ZNF775 MS4A6E ICAM5 CD79B BOLA3 PDLIM1 NTHL1 PFKP ITGAV CCDC102A MYSM1 ATG101 HTRA2 PTK2B ST18 LIN52 STARD8 CENPV UBAP2L CDK11B ETV3 POGZ CTU1 ENDOV ARID3A CC2D1A ACTB TUBB6 CD48 C5 TRIM71 ALDH7A1 EGFL7 ICAM1 ADA2 RPS12 MTSS2 WASHC2C UNC13D DAGLA PA2G4 SLC38A12 LOC102724159 NQO2 TSEN54 YPEL2 RCN3 RPL27 CD200 PCM1 WASF1 RPLP0 WIPF1 ZNF550 PITPNM1 SDHA LOXL3 ZNF496 GAA PTPN13 LEMD3 MYO9B RIMKLB MTSS1 FLVCR2 ACVR1B CAMK2G HAAO MAN1A1 NTAQ1 POLA1 SESN3 REXO5 STK38 SLC27A1 SEPTIN6 MSN JUP GATA2 HMCES RPP40 HIF1A APP ATXN2L TMEM87B SERPINB8 SGMS1 TMEM87A PECAM1 RPL31 DYNLT5 VPS11 WEE1 CBX5 DOK1 NCOR2 CCM2 GALK2 TNFRSF1B ANGPTL6 MGMT CIC PTGES3L-AARSD1 OLFM4 JAK2 NAT9 GPCPD1 CD2AP STX16 PRDM8 STYXL2 MRPL3 MALT1 CBX2 MZT2B C2orf42 GUCY1B1 ERP29 UBASH3B STK32B CAPNS1 NFRKB HMGN3 SERPINH1 FTO PSMD4 STMN3 PSD3 HGSNAT LIMD2 PDGFC ECM1 INPPL1 CASKIN2 MDH2 CREBZF NEDD4 EZH2 TRIB2 PRG2 FCGR2A ALS2CL SV2A NOL8 NR2C2AP SPARC ITM2A CELSR3 ZNF618 TSPAN33 TDRKH ELN ITFG1 CCDC93 HYAL2 ARHGEF1 GIMAP6 EPB41L2 NEDD4L TEX30 ABCB7 ITGA4 SEPTIN11 NAB2 TARBP1 PGS1 MAX CLOCK DLGAP3 RNF220 PHTF2 ECI2 PTPN11 POT1 MEIS2 SLU7 SHISAL2A SDE2 CCNY C4orf33 USP14 TBKBP1 PRTFDC1 CCND2 PDE4A ABHD3 MRPL35 ACADM TAF4B PTPRE TMEM45A GALE CYB5R4 MPO KIAA0930 SAE1 ZNF184 TMEM126A C11orf24 TASP1 GTF3C2 BIN1 CALR ZFP30 GSKIP HK2 GADD45B CCNG1 PROCR IGF2BP3 RPS11 MAN2A2 ADCK2 CCDC18 GYPC OLA1 CD151 TYROBP INF2 ZFC3H1 VCL ECPAS HERPUD1 HINFP PRMT7 TIMP1 SLC11A2 RASA4B PLCB1 CNOT12 B4GALT6 NUP54 MATK PITPNC1 TEAD4 SCGB3A1 KIT HMSD SLC4A7 CD96 SAT1 NAP1L4 TMEM243 FSCN1 PRDX4 DAPP1 SH3YL1 PACSIN3 GNPNAT1 RPL13A TRIM47 ZMYND8 LUZP1 GPN3 RPUSD1 ASAH1 DDX60L PTGR2 SLC26A6 CUL1 MAP2K1 INTS2 FHIP2B HDHD5 PRKCQ UNC93B1 SENP7 RABGAP1 COMT KCTD5 SIMC1 ILF3 EPHX1 STOM MNMIP1 TM6SF1 ZNF717 MEF2C BSDC1 TFDP1 CTHRC1 CNN2 ERAP2 SNRPC CSF3R CNKSR3 TRIP11 PLAGL1 PGM3 GRSF1 TMEM181 SMS MACIR GRAMD1A RBM39 RGS12 ACOT11 HSPG2 MAFK PLEKHG3 THEMIS2 GNPTAB CIP2A EEF1D CYP46A1 HCST MUTYH ITPRID2 GNAI1 EIF5 STT3A NRBP1 CALM3 MEF2D SLC4A2 CLEC4E DENND3 SCPEP1 ATG4A ATP10D CYTH2 DIMT1 CRTC2 HES6 CENPK DBI PSMC6 ZNF217 GALC PALM DENND4B PRKCH HSF2 TSC22D1 MBNL3 MTFR1 TOMM40 TRAF4 SLC25A29 NME4 CCDC61 CEACAM6 RALA LGALS8 SCRIB LMO4 SHLD2 PI4KA CSNK2A1 S100Z ARHGAP10 TES PRSS21 CDIP1 GAPDH ZNF207 ZGRF1 CA8 DIPK1B ITGB1 STK24 ABL1 ANTXR2 GNPDA1 EIF3E ZDHHC11 LAMTOR4 RANBP1 ELOVL1 STAT5A MIB2 ATE1 MNAT1 PDAP1 SLC18A2 STK10 RPS4X ITM2C MICAL3 HUWE1 OSBPL3 ZEB1 AR CCSER2 TUBB4A CD109 LRP6 ELAVL1 AFMID EEIG2 KYAT1 OAF INSR MUS81 NUDT5 IQSEC1 ZC4H2 RAP2C MRPL55 CYTIP RPS15 PCK2 KMT2C GUCY1A1 CTSH C9 C20orf96 BCL6 SMCHD1 RNF145 ARHGEF3 FBXL19 CFAP410 HTATIP2 ANXA5 CARMIL2 TP53INP1 RHOC MCUB LTN1 STX2 UHRF1 FRYL LRCH1 ST6GAL1 IQGAP2 GPSM2 SIRT5 RETN CREM PPP2R5E AGTPBP1 DNMT3A ACAP1 CYB561 MPST ST3GAL5 LPGAT1 NACA CCNQ CENPQ RET RNF157 MRPL28 MLLT10 GAK RPS27A MON2 PIEZO1 SRGAP2 UBXN6 UBE2E2 HLA-C CIITA ZNF675 RHBDF2 TRPM6 SAMSN1 MYO9A PRRT4 EMP3 ZNF467 JMJD8 RAB5B IGHMBP2 OSER1 CPPED1 TLE5 TSR3 MFSD12 RADIL CFP MTERF3 NSA2 POGLUT2 SUMO2 ARF1 PPP1CB POLQ RGCC APLP2 DHX32 YBX1 RPL28 RASSF4 CBFA2T3 KDM2B TSPAN13 TTC17 ZMYND11 NRGN PDCD4 AK6 CNST SEPTIN9 PTPRM SLA2 IFRD1 DIS3 ACP1 NSMAF TMEM131 PLXNB2 KNTC1 LRP5 CEACAM4 EI24 GUCD1 TESK2 RPL13 SORL1 AURKA NCOA7 IGFBP4 PLCB3 SLCO4C1 TIMM21 LMCD1 CUX2 ESAM PEBP1 GRK5 LGALS1 DHRS9 GAL CMTM8 ELMO1 SSBP1 CLDN15 GUK1 SLC43A3 SLC2A3 RMDN1 RRAGD CEP41 MACROD2 PRAG1 S100A9 PUM1 TNRC18 TMIGD2 IPCEF1 NPW TRPM2 CLDND1 SIRAL1 PRPF39 SUPT20H PON2 COPRS SMARCE1 SLC25A24 NAGA B3GNT5 MRPL36 FASN PNPLA8 ASPM ATP8B2 SFPQ TMEM116 PTCD3 R3HCC1L LSM14B DPM3 NAGK AMOTL1 HPGDS NDUFAF3 FAF1 ITCH PITPNM2 CST7 ZNF644 SRD5A1 DPM2 CLEC12A HDAC5 TLK2 GTSF1 TASL ZYX FMNL3 PARP8 KMT5A SSBP4 FGFR1 IRF2 RNF122 DUSP6 MACROH2A1 ZNF248 SMIM14 PDPK1 SELL ADCY3 PTPA MCTP2 STAG3 HOMER2 ATP5PD HELZ EIF2A TFRC THUMPD3 TFPT SLC19A1 PALD1 DOCK10 ANKRD17 IPO11 PAG1 CYFIP1 CDC16 NAA30 OTULINL NME1 HVCN1 RBMX2 ACBD5 AGAP3 STAMBPL1 TBC1D16 JPT1 RAB29 AADAT MSI2 TPM4 SH3BP2 SERPINB6 SRGN IL13RA1 RELCH NACC1 TBC1D14 DHRS3 CSF1R SLC38A2 TMEM129 ARHGEF6 ACY3 ZNF146 RCC1 S100A4 DNAJC9 INTS1 MDFIC EMILIN2 SHANK1 MTHFD1L NASP MAP3K8 ANKH GPX7 CIAPIN1 E2F1 POMK BRIP1 CLSTN1 TSLIG3C CHTF8 TENT4A TMIE GNG7 ANXA6 PKN3 CASS4 SERPINB1 ABLIM1 SAMHD1 CD55 TESMIN GCFC2 PLXND1 C21orf58 UGT3A2 SURF1 COPS7B EDIL3 KCTD9 SPDL1 SAMD4B TGIF1 FBXO7 POLD2 OSBPL1A ARFGAP1 CEBPZ TMEM94 SLC35F2 BPI SLC23A2 FNDC3B TNPO1 ARHGEF12 JADE1 SLC27A2 FHL3 THBS3 PNKP CACTIN PIMREG SLC41A1 C19orf38 KIF15 TBC1D5 NFAM1 CAPN2 PAM ARL8B SLCO4A1 DAGLB TTC3 HPCAL1 RPL7A NDUFS5 YEATS2 LRRC8C CSRP2 PLOD1 RPS10-NUDT3 RPL35A NCSTN JMJD1C LAMC3 RPS6KL1 CEP55 ADGRL1 BAALC LRRK1 NCF2 IDH3A TTC7B MBOAT7 PIM3 DGAT2 EPB41 FLNB YES1 CLEC5A UCHL5 PTK2 ARHGDIB GIPC1 FOXM1 FAM13A SHCBP1 RPL22 LRRFIP2 TUT4 DEPTOR DDX27 ITGB3BP SLC25A4 TMEM163 KLHL5 MAP4K5 CD44 HSPB1 ATN1 ZNF566 SHISA5 ITGB4 KIF20B SEC23A COTL1 ICAM4 SHANK3 EDRF1 ATAD1 BLZF1 ARHGAP21 MAPK11 ST7 EEF1G CS REPIN1 HDAC7 ARHGAP12 PANK1 SAMD1 PHACTR4 PDCD5 GNB2 PWWP3A SLC35D4 POLR3G MAVS DEPDC7 LMO2 HYCC1 ME3 GLUD1 SLC37A3 CCDC88C ADH5 TERT RHEX ADAP1 GGACT CDK6 ATP2B1 TBC1D4 NDUFAF8 VASH1 SEMA4A GPATCH11 ZNF124 DRC8 PRRC2A ANGPT1 HMGN1 HENMT1 TRABD ARRB2 AGK LUC7L3 ADA ELAPOR2 TRAP1 DYNLT1 REXO1 PLIN2 NDUFB2 DNM1 RPL26L1 MYC PWP2 VPS37A MRPL24 ITGA9 BEND4 DRG1 ZFYVE16 ADAMTS3 MREG STIP1 KIFC2 RAB7B SPHK1 PXN F13A1 GSTA4 ADISSP FNBP1L MXRA7 ZC3H13 PEX6 PDIA3 CYTH1 TANGO6 CIAO3 SRRT SNCA PDE3B FIGNL1 SNX11 MSLN HSD17B11 NTSR1 UBE2D3 LRIF1 SLC28A3 ABCC4 PAPSS2 RPF2 ENTPD7 MFAP4 ANXA2 DENND1B RNF44 APOBR ITPA CYTH4 RTKN PFKFB4 M1AP GLIPR1 ARID4B CLCN7 CLEC2B TCEA3 NREP FCGRT FKBP7 FCF1 NET1 PSMA5 SH3BGRL DOK2 NHERF2 STAT5B FAM149B1 SEC61A2 PIH1D1 GALNT14 PCNT KTN1
Column: 41467_2020_20848_MOESM13_ESM.xlsx-Supplementary_Data_10-Unnamed_20
Caption: end we analyzed RNA-Seq data from normal CD34-positive cells obtained from human bone marrow (GSE**10**)  Supplementary Data 10

Genes (1259): PLEKHO1 FSCN1 LGALS12 TSLIG1 CD300LF B4GALT6 TBC1D4 SESN3 ZFP30 MRFAP1 KIF4A MCM5 RPS12 SPNS2 NET1 CD300A TLK2 PICALM RPL37A TRIM71 PUS1 F11R TOR1AIP1 RPL3 SELL RGCC GRIK5 CD34 UNC13D MCTP2 RBL2 ARRB1 STARD8 ANKRD22 FOXRED2 FHIP2A LGALS9 EIF4B MLC1 RNF6 NSA2 CHCHD7 HNRNPC CELF1 SYTL1 DIMT1 STYXL1 MARCHF8 ZC3HAV1 SMU1 ADAM9 PBK VEZT ZFP82 GMPS MIX23 PLOD2 HSPA4L ZNF438 ZNF717 NDUFV2 CHAMP1 RTTN RPL27A EPOR AURKA JAM3 TMEM9B FRMD6 MCUB STARD3NL CRYZ TMEM92 RPTOR BCR PRSS21 ST3GAL6 EPCAM FOXN3 ALG13 SCGB3A1 RPS24 RPS2 MTMR8 ATG10 NFRKB FASN SLC28A3 SCARB1 KHSRP CKB CLEC4E NEIL3 MYLK2 ST14 EEF1D CCNB1IP1 CSNK1E AMPD2 DLK1 PALD1 LAMP1 JOSD2 NSRP1 RRAGD MAD2L1 ATP6V1B2 KLF10 UQCRH B3GALNT1 ZNF529 SLC37A3 NBN CCDC106 ILF3 MEF2A SH3YL1 CEBPZOS PI4KA SVIP WDR18 ERCC6 ANKLE1 SHANK3 EGLN1 SGO1 PRDM8 KCNK5 RECK LRP3 C19orf38 IDH3G PACSIN2 TMEM164 METTL26 PECAM1 TMEM45A IMMP2L RPL35A LIMK2 INSIG2 LASP1 ERAP2 ANGPT1 ZNF44 MTF2 PIK3C2A PIK3R2 RPL30 WDR27 CRISPLD1 GPT2 TATDN1 ZNF141 RALBP1 CRACD ZNF227 SLC66A2 MAPKAPK3 MREG SLC43A1 CDCA7 OBI1 UBE2H MNMIP1 SLCO4A1 MRPL28 DROSHA TMEM154 DDX18 SLC3A2 TMCO6 STK40 FASTKD3 RPL14 RPL7A SAMSN1 TBC1D16 TMTC2 DYSF ZFAND6 MAST2 DHCR7 IVNS1ABP NT5C3A GALNT14 PPAT FYB1 KHDRBS3 CHCHD6 P4HB PTPRM MACROD1 RHOBTB3 AGO1 REV1 LDHA ACADSB ASIC1 ZNF395 MELK IPO7 INTS2 NLRC3 TM7SF3 ZC3H4 HMMR CDK1 AMOTL1 TRIO ENTPD7 NCSTN PSMC5 APEH CREM MKI67 CDC20 AIF1 PRPF19 WRN DYNC1I2 ZNF644 ADD3 BRD7 CWC27 HJURP ECE1 FASTKD2 ZRANB3 SURF1 SEMA4B SFMBT2 NIBAN1 ELMOD2 ANKRD46 ZNF586 KLRG2 EGFL7 ST18 CTDNEP1 PRKD3 CFAP410 TFDP1 ZDHHC20 DHX32 TMC8 GFI1 FBXO25 CARMIL2 TBC1D10C JAK3 HLTF MTMR2 MDK CRTC2 KIF21B PPIH RAP2C RGS18 CGREF1 MPHOSPH6 MPC2 GYPC GLG1 CNST ACSF3 RASA4B MSMO1 PSMG1 CDH2 ESCO2 CD244 CSNK2A1 TRPM2 PHF3 IST1 SMCO4 WASF1 NAP1L1 COMMD6 GRINA NT5DC2 CPNE7 PRRT4 STK32B MATK TSHZ1 EPHA1 CORO1B SLC7A2 QTMAN MRPL3 CMBL CCM2 OCIAD2 EHD1 CWF19L2 CREB3L2 PROSER1 BTF3L4 ABHD14A FXYD5 TAOK3 SMIM24 IGBP1 ICAM5 CCDC91 PDGFC LSM6 PBXIP1 PROS1 SLC39A8 RBM12B PTPN11 ELF1 CAST BRD8 MED31 SEPTIN9 LDLRAP1 S100Z TSPOAP1 ABHD5 SLC16A2 UBA2 HNRNPAB DEPDC1 TSPYL2 ITM2C ITM2A REXO1 ADRM1 PEX5 CENPA PXYLP1 LSP1 CST7 MBNL1 DDIAS LEPROT RMI1 POGLUT2 ERP29 CYBRD1 LGALS8 ABLIM1 DBN1 TKT PARP4 BCL6 TMIGD2 RBBP4 UTP18 ARHGAP22 RNFT1 B4GALT2 SLC15A4 FSAF1 ALDH7A1 FGFR1 SFXN2 MAN2A1 GNPAT RCCD1 MPST FBN2 IRF1 PDIA5 FIGNL1 APEX1 ANTXR2 ZYX MTHFD1L NT5C2 RGS12 C6orf89 TSEN15 MOCS2 RBM39 RPL7 MGAT4A PVR CCDC85C RPL22 OLA1 NME3 MLST8 SLC2A3 AMZ2 NRXN2 CNOT12 ENTPD1 PSTK CCSER2 CLEC4D SH3TC1 CARD19 PLEKHG3 USP45 MBOAT2 OCIAD1 HNRNPF ZDHHC13 VAV1 STAP1 ZNF496 SH3BGRL SLC45A3 SLAMF8 ERGIC2 ACVR1B LZTS2 PLAGL1 TIMM9 CENPI HECTD4 RERE EIF4G3 CCNQ CDK2AP1 DNMT3A R3HCC1 POGZ AIF1L ARHGAP23 PA2G4 CSF3R FERMT1 ZNF136 AGK CSRP2 UTP4 EPHB4 CELF2 L2HGDH ADA TSR3 JMJD8 CCZ1B BLTP2 TAB2 CPNE1 MECR ADPGK NEDD1 ENPP4 RPS11 ZNF852 KIF18A IQGAP2 TM7SF2 MLLT3 RNF145 NDUFA8 ATP11B PITRM1 RYBP LRSAM1 NUCLEOLIN NPW RTKN CEP72 PLCB1 TGFBRAP1 CSDE1 SARS2 FOXP1 CA2 HMGA1 AP4M1 ATAD5 TNFRSF10B BAHCC1 ATAD1 GAK SLCO4C1 TCEAL3 NCOA7 HSD17B12 CTSB SNX5 SLA2 ERG PKN3 TOP2A SUGCT SNRPE HMGCR SFXN1 ASB13 TGFBR2 PIM3 POLD2 RBBP8 EED MPO DOLPP1 TNFAIP3 HPGDS NQO2 KLF16 EXTL2 SLC29A1 ZNF37A UCHL3 CCDC57 ALS2CL ZNF25 VPS13A PCNP DCAF6 GDE1 TLK1 SBF1 POLR3C PPP1CB PTGR1 PIP4P2 GAB1 TPM4 SLC40A1 MFAP4 PRSS57 PDE6B LRBA TESC SLC12A2 RASAL3 TESMIN VSIG4 IL4I1 DNM1 UBE2E1 DPH5 ADGRA3 RNF149 MINK1 MCU PSMB7 PIN4 EIF5 PPP1R14B MXI1 GLT8D1 C1RL PRELID3A KRABD5 MARCHF2 STK26 CHMP3 MS4A3 ZMYM1 RPS9 MRRF PDIA3 RPIA KMT5A SCRN2 RAB6B SDC1 GALNT3 NRP1 IGFBP2 MANEA PRTFDC1 RGPD5 EIF1AX PTPN13 RCBTB1 TRAPPC11 GPI FHIT ERGIC1 PHKA1 PAM ZNF273 FECH RNF146 FNBP1L CCDC169-SOHLH2 SMARCAD1 NAB1 BAG2 CTSC SPATS2 STOM IL17RE SPHK1 RPL37 GADD45A KIT SERPINB10 HOMER1 GNAI1 XRCC6 DNAJC10 UGT3A2 SRP72 GSTM2 ABCB7 CYTL1 USP24 DLST TNIP1 ZNF512B BCL11A PEX16 SAT1 POLRMT CEP55 HEATR6 SSBP3 RPS14 RHNO1 SLC31A2 B4GALT5 PLB1 MDFI CD200 ANXA3 GCAT CREBL2 ENG PIEZO1 KCNQ5 ACSL1 HSF2 ZBED3 TRIB2 VPS26A RPL23A NEK3 RPL41 PRKDC IGF1R SPTBN1 ZNF567 RUFY3 TFDP2 CD82 NBDY SVOPL ZNF226 UMAD1 GTF2IRD1 SKI TBC1D30 PPP2R2A ZC4H2 AP4B1 RRAS NUDT9 GNG7 ZEB1 PIAS2 C4orf33 MAP3K8 EBPL TSN ADPRM MANEAL RGL4 ARHGAP32 ITPR2 NADK ARMC8 LAPTM4B MRFAP1L2 NME1 DICER1 RPL13 SETDB1 FBXO7 ARL3 TNKS TENT2 CUL1 MRPL55 F13A1 MAN1A1 SDHA PRAM1 PAWR UBE2L6 RTCA SPN THRAP3 SEC31B CEACAM4 BCAT1 MSN GAPDH ARHGDIB CORO1A CCNY RAB3GAP2 IP6K2 PHTF1 ARL1 RPL13A ASPH TP53INP1 ZNF335 CPNE2 CPXM1 PLXNA1 NDUFS5 HNRNPA3 ETFA SRPX STXBP4 PDE4B CRLF3 SLC9B2 SUPT5H AMY2B LPIN2 GPAT2 RAP1A SACM1L SIRPA DNMT3B SLC75A1 GNS ARHGEF1 SETD6 CYTH3 P3H3 CDH24 GPR160 PDE4D GUCY1A1 DENND1B ABI1 MKRN2 KRR1 C9 VGLL4 CD99 ARVCF TRIQK IPO11 GOLGA8B GIMAP2 DHDDS RAB5B TTC19 TMSB4X COG3 GNPNAT1 OGT DSG2 COCH PSAT1 FAM20B DEPDC7 CXCL8 SPOP BIVM SLC16A1 NME4 DLGAP5 AHCTF1 TNFRSF1B TNRC18 CCDC6 ACOT11 TOM1L1 LARP4 HMGA2 PCBP4 PWP2 TAF9B NUDT1 FOCAD ATN1 UBB GLS ACLY FLVCR2 BABAM1 POFUT3 WT1 SUFU INA GCA ESAM USP10 CLCN7 RPLP0 TPRA1 CTHRC1 MAVS DCXR ZSCAN18 LAMTOR4 TBL1XR1 FAAP20 NDST1 LRIF1 ITGA4 EWSR1 BBS2 TXNDC16 JADE1 FBXO21 OSBPL9 ARAP1 ZNF711 VPS37B ENOSF1 EIF2B5 TRAF3IP2 HERC1 BTRC E2F5 PRR12 GNB1L RFXAP MAN2B1 CCT5 PNKD PSTPIP2 FAM13A RAD21 GPA33 SON SMC4 CD109 ABL1 IGF2BP2 MACIR HDLBP USP21 SLC12A6 BCL9 MGST1 CCNE2 ZZEF1 FZD6 PER1 ANXA11 ZNF544 SLC7A1 TMEM94 THOC2 EIF3C PLSCR1 BAALC GTF2H2 HSP90B1 PHGDH RPL36A ZNF33B ABCC1 CTDSPL PSMA4 PTPRG KCTD3 SAP30 CYTIP GNPTG PPA1 LARS1 ABCB1 RPS29 LXN MGAT5 LARP1 PALM WDR48 MGAT1 UBE2G2 LRRC8B SLC38A7 UIMC1 TNK2 NIN SMS NCAPD2 ARID1B EIF3E DRAM2 NFU1 SLC17A9 MOV10 SLC16A7 EXOC6 MEGF9 CD59 EVC KLHL21 ARHGEF12 HMG20B TMEM71 GRK6 SPNS3 DOK4 PIGO PGS1 MYO1B RNF220 WDHD1 CKS2 UBE2L3 EHMT1 ZNF827 PRKCQ SLC27A5 PRMT7 TSPAN33 NPM1 PUM2 IGF2R ATP2A3 PM20D2 WSB1 JMY COL4A5 LIMS1 ZNF260 RHOF PDAP1 MTSS2 FANCL ARRB2 PRKACB ARHGAP10 ZNF571 SLC44A2 ANP32A CBX2 PLCL2 KANK2 ATG4C ZNF180 STK38 UGP2 FKBP4 PRKAR1B SLC19A1 SLC37A4 NHLRC3 CANX SUCNR1 CABLES1 POLR2D ENTPD4 ITGAV CLEC5A WIPF1 DUSP16 DEPDC1B NEK6 FUBP1 REPIN1 CCND2 GPSM2 PPP1R12C CDCA7L DNAJC12 MFN2 LRP5 AGPAT5 DUSP2 COMT MND1 DOCK10 PARD3 NFAM1 DHCR24 MYC RTN3 NINJ1 CEP152 GAMT RPL27 CROCC ATP2C1 SF3B3 UBE2D3 MYSM1 ITGA9 PRAG1 NAT14 URB1 MYO15B THAP12 TMEM163 PTK2B RAC3 ICA1 ITGA6 PFKFB3 PTPN7 CERS4 FYN DUT POLR3G TWSG1 EPB41 TTC8 RIN3 STYXL2 FBXO30 HCN2 TSPAN5 MTIF2 GPHN MAP3K15 SETMAR TRIM65 LRRC34 ANPEP MLLT10 MAP7D3 ADH5 APP WDR3 SLC38A5 WDR45B FHL3 SLC16A10 ASPSCR1 ELN YBX3 AKAP9 YES1 ZNF3 SFT2D1 CA8 TWNK GSTO1 ADAM12 SNRPG CBFA2T3 PHTF2 FGFR1OP2 PSMD4 GLCCI1 TIMM8B HOOK2 RHEX PALS2 CHMP6 SPOPL TFRC AGAP3 GRSF1 PTPRA ACY3 EVA1B MPRIP EMID1 MGMT MIDN BIN1 EMILIN2 NEURL1 PIK3C2B ATP8A1 BDH2 PROSER2 LONRF1 ZDHHC2 ICAM1 TES DOC2A TBXAS1 BMAL2 SMCHD1 AFAP1 ATP6V1H TGIF2 ST6GALNAC6 WWC3 C5orf22 INTS13 RNF213 MAT2B RPS7 COX18 MAGED1 SV2A GPATCH11 NAMPT CCDC102A CLIC4 SBNO1 PRRT3 TMEM201 NPR3 STXBP5 TDG MIB2 TOX RBMX2 COPS7A ZZZ3 SUV39H2 PRPSAP2 TCOF1 NAV1 SLC26A6 CYP51A1 MEGF6 WIPI1 TBKBP1 ALAD SPARC TRAF3 CDCA2 MAPRE2 NAAA DCUN1D2 EPDR1 ZNF675 NCR3LG1 PTK2 MBNL3 ARAP2 CDK11B RETN DSC2 SUMO2 NME1-NME2 CHST12 TOP1 CYRIB VWCE DUSP6 UBE2J1 FBRSL1 TPI1 MBOAT7 STX17 ATP9B PER3 RAB7B SORL1 SCML2 GIMAP6 PIM1 ELANE CMC2 SMAD1 IFI16 MSLN MMP24OS OSGEP PARP8 SLAIN1 TSLIG2 SNRK TSR1 COQ10A PPIL2 KIF21A SREK1IP1 CD96 VANGL1 ELF4 WDFY3 NDUFAF2 PSRC1 MSI2 TXNRD2 SRBD1 PIN1 GATA2 ADGRG5 HIPK3 ADAM15 SLC35F2 JAK1 SEMA4C NFIX TERF1 GTF2E1 PPP4R2 TMEM11 BEND4 MYO7A TAF4B TMEM267 STAG3 PDS5A CYB561 TSC1 SP3 SDCBP PLAU EIF2S3 GNPDA2 BID WSB2 WDR55 C18orf32 DHRS3 WASHC2A PSIP1 DPCD PRPF40A HIF1A ADGRE5 NEDD4 DOCK7 TSPAN13 MGRN1 ARL2 ANXA6 TSC22D1 CENPF OLFM4 DUSP22 ACP3 LRATD2 SPART TTC3 BUB1B SLC35A3 GNB4 BNIP3 RPS27A HMGN5 SMYD3 ANKRD28 PDCD5 PUSL1 CNOT7 SLC39A4 GTF3C2 TPT1 LZIC JUP TMEM273 HTRA3 SKAP2 UBAP2 DDIT4 ZNF71 GPR162 PALS1 NARS2 HDGFL3 ARL8B BBX DIPK1B TJP2 HACE1 ABCE1 LPCAT2 NBPF3 PIGF EIF3G MIS12 APOBEC3A AGAP2 SLC38A1
Column: 41467_2020_20848_MOESM13_ESM.xlsx-Supplementary_Data_10-Unnamed_27
Caption: end we analyzed RNA-Seq data from normal CD34-positive cells obtained from human bone marrow (GSE**10**)  Supplementary Data 10

Genes (862): RHBDD2 GSTA4 PDLIM1 SEC31B SNX25 CIART WDSUB1 ZNF485 CBL ARL2 SRGN RAD9A MEF2D KIZ FYB1 TCN2 MAP2K1 LYST DAGLA POLRMT EAF2 RPS6KL1 NSMF FKBP14 ZC3H13 SIGLEC12 SERPINH1 RAD54L M1AP ANKS6 DDX60L ITGA4 PHB2 ABCA3 RPL24 CEP68 ZNF696 BUB1B GIT2 S100A13 P4HA2 MAP3K21 GALNT18 NECTIN2 PIMREG PER3 PDE4A SRPK2 PPFIA3 CCDC91 SMIM14 RADIL HNRNPK SRGAP2 NEDD4L CAPRIN2 SLC25A13 ARHGEF3 LOXL3 NASP TEAD4 ACAT2 SCPEP1 KLHL35 EP300 TNPO1 COQ6 IRF8 ZNF335 KIAA0586 NBPF1 CUX1 TOMM20 SHISAL2A NXF3 GOLM1 DNAAF9 ZNF567 SUPT6H WASHC2C TXNRD1 FRA10AC1 FMNL3 RAC2 ROBO1 MEST ACOX1 HLA-C RAB35 KIDINS220 PLXNB2 UVRAG ACTR5 GTPBP10 STING1 ELMO1 COMMD10 TDRKH USP8 RPLP0 FLNB IGHMBP2 FAM177A1 ABTB2 CCNE1 PCBP4 QSOX2 STAT3 STRN3 DIP2A PC STAC3 PEX6 PLCG1 RET GAA FANCE ACACB SYCE2 TAOK1 UCHL5 CLK4 TMEM87B SUMO1 PDIA3 TET1 SHANK1 SMARCE1 ZSCAN12 PDE7A RPS8 GALC RPL5 PDLIM2 RNF145 MAZ COMMD3-BMI1 NRF1 FANCD2 C18orf32 TROAP LTBP4 HLA-E TOP6BL PPARGC1B CDK11B CDKN2C EIF5A LYZ BBS4 PTH2R RNF207 SPAG9 ACTB IGFBP7 PIP5K1A GOLGA8N CCNQ RRAS SHC1 C5 SNRPD1 TKFC CIDEB NDUFAF3 RPS6KB2 TXNRD2 UBA5 PLRG1 PCGF6 ZNF318 SLC66A1 STRBP MORC3 PTPA CALM3 NINL SLC29A3 EIF5A2 ADAP1 CELSR3 NUF2 XRCC1 ATP8B3 ISOC2 FAF1 PHETA2 HES6 THBS3 NPHP4 SDHA PLXND1 RPS15 CDKAL1 TTYH2 NUCB2 L3HYPDH NXT2 TGM5 PPP1CB CD4 CCDC159 PWWP3A HEXB ATP11A KIF1C NAPG ANXA2 NOP56 NREP COX7C CLSPN DENND3 KAT14 TBL1X TIMP1 NECAB3 SERPINB6 RNASE2 SEPTIN5 PDE1B FAM184B WDR1 CIAO3 RRAGB AMT DGKG MCM10 APEX2 LPAR2 ARHGEF39 CLEC11A CRTC3 ALDH1L2 SLC35D4 UBP1 WASHC1 LSG1 SLC25A30 MYB AFDN ENTPD1 HJURP SLC25A26 PCSK6 GAPDH DDX27 MED24 ARHGAP45 C20orf96 HNRNPH1 ARL4A SMAD3 SLC22A16 ZDHHC11 MEGF6 BRME1 P2RY2 PRPF39 ALKBH3 NHERF2 PTPRF VEGFB TICRR ARHGAP21 DMAC2L CEBPZ CLCN3 FHIP2B WDR35 SZT2 CNDP2 LGALS1 DGKZ PNO1 USP33 PSEN2 KNTC1 PARL WDFY1 NRDC SEPTIN8 SPA17 NEDD4 HSPG2 WDR91 TNNT1 SMYD3 LOC102724159 CACNA2D4 MACROH2A1 BAG3 ATP6V0A2 STAG3 STXBP5 KDM5C ALDH3A2 HSPD1 SLC1A5 PIEZO1 MADD GSTM3 WDR62 RPL6 TPCN2 TERT PLOD3 NRGN PLEKHG4 JARID2 MAST3 TIMMDC1 GUSB TRIM4 IRX3 MIER2 CHD8 SETD9 YTHDC2 IL17RA GRAMD1A MMS22L BAK1 PSMA1 EPS8L2 PRDM8 SYNCRIP TDRD7 ST7 MXRA7 MAP3K20 TESMIN CD74 PACSIN2 RRP12 FAM221A MACF1 TBC1D30 SIMC1 RPL19 TBCA WIPF1 ABCD3 FASN TEX2 DYNC2I1 LY75-CD302 GNAQ ZCCHC7 DCAF4 PLIN3 TAF5 SCYL2 ATRIP TBX1 TMEM43 RPL3 ARID2 SEC23A RNF135 CUX2 ABHD12 ZNF638 NRIP3 SNX1 DOCK11 SHISA5 SMCHD1 DLD MTFR1 SNF8 GSN CRYL1 ZNF609 H2AZ2 SLU7 IQGAP2 ANPEP MFSD2A NHSL1 VPS37C UAP1L1 VDAC2 RTTN HNRNPR PODXL2 SCP2 DYNC1LI2 GAB3 TRAPPC8 ARC PARP8 AGO4 SMS APLP2 TUBB6 ZNF354A CALML4 LIG1 MS4A6E VPS37B CTSH TOR1B ATP9B RPS4X RBPJ CUEDC2 MRC2 ATXN3 ZNF266 ESPL1 SLC36A1 ACTR10 TMX1 GATM CEP55 ELAPOR2 PFKFB4 ABCA7 SENP7 DHX37 ESYT2 SENP6 SNRPD3 CEP192 NCOR2 SAP25 PTMS SLC25A4 TMEM161B NEK2 TRPM6 DPH7 SIDT2 HSPB1 KCTD15 LRWD1 ZC3H11A PIR OCRL TNFRSF1A ESYT1 TTLL1 TMTC4 DOK2 PLBD2 RPS6 CXXC1 SRD5A1 MBD4 TPCN1 ECHDC2 ACAT1 GPAT4 TMEM129 ANLN SAPCD2 MT1G ZNF555 ZDHHC11B RCOR3 ACSF2 GOSR2 PLK1 ZDHHC13 PDXDC1 DHRS4L2 PRXL2A CCDC69 RPL29 TRIM33 CD82 ACSL3 ADAMTS3 CENPM RPS24 KLF11 TENT5A PSME4 RFX2 HTRA2 BLM ZFYVE27 RRP7A ST3GAL3 MRPL42 RPL15 FBRSL1 HTATIP2 EEF1G DOCK6 PDE3B SLC41A1 ELP1 CCDC90B PSD3 BMP1 CALR HENMT1 HELLS MRTO4 PTGES3 FCGRT TRIP11 CCNY OCIAD1 RNASEH1 ATG10 GTSF1 PIWIL4 FKBP7 HVCN1 MMP14 PRKRIP1 FES DEPTOR SPINT1 PRKCA NEK4 HECTD4 MAGED2 USP2 RGS12 PAN3 SUCLG2 SAMM50 S100A4 WASF3 BCORL1 ANXA5 MCOLN2 PLOD1 CTSF TYROBP WDR47 TTL PPP1R12C TAF1B EIF4B UBE2L3 MLF1 TACC1 ANKRD52 PARVG XYLB ADPGK HYLS1 ARSA EIF2B4 ACP1 PLD4 BRCA1 KIAA1586 SPR PHYH NCKIPSD TMSB15A FLVCR1 MCM7 HNRNPA3 TMEM41A NRBP2 RELL2 METTL8 FCHO2 CD33 PLPPR3 CSF1R USP5 SH3YL1 MRPL52 PLS3 ACBD3 NPAS1 POLM FLNA SCAMP5 CNKSR3 SLC38A10 SLC25A23 MPPE1 ZNF354B AFG3L2 S100A6 CAPG MPHOSPH10 HADHB XPOT MAN2B1 IL12RB2 TANK OS9 HOMER3 CLASP2 DRC8 HLTF PTER HYAL3 PFAS SRRT NOL8 U2SURP GEMIN7 PPP2R2D TMEM120A CANX SYCP2 ANKRD11 CLMB TSKS ARHGAP9 ZNF57 ARL9 TMEM14B PLD3 MYL6 PTPRM APIP WDFY2 RPN2 RRBP1 CTNNA1 LAMC3 HERC4 PTK2B CERCAM KLC1 SLC12A9 ADGRB1 CNPY4 SIRT3 UFL1 HOMER2 SEC63 APOBR IQGAP3 IRF5 VPS13A ZNF746 CALCOCO2 ECI2 TFR2 MEIS2 TSEN54 HEMK1 SAE1 MTARC1 COMMD3 FRYL NADSYN1 DHTKD1 NMB FAM149B1 TNPO3 SFMBT1 VEGFA FOXM1 CTU2 NDUFS7 PHF13 MPP1 MYO15B CES3 UPF3A RHOU RASSF4 LMO4 PKP4 RPL31 DROSHA CHCHD2 PECAM1 CDC20 SORT1 DNAAF5 PPP1R27 TCFL5 TARBP1 GAL UGGT1 HSD17B4 SLC30A3 CCAR1 RPL14 ARSD MFSD1 TUBB4A SLC68A1 KIF15 TRAIP UBA2 NELFA EFNA4-EFNA3 GOLGA8O MRPS12 COL9A2 BZW1 DOCK10 PANK1 PDLIM5 RPL13 TLK2 FLYWCH1 FAM219A C1orf54 ZCWPW1 COL23A1 ECM1 TPM4 MCCC1 DRG1 GTF2IRD1 CLCN7 REEP6 INF2 EXOC5 CACNB3 TIMM21 HELZ NTAQ1 SF3B1 LPCAT4 CCDC93 EEF1A1 PHF7 AMPD3 GPBP1 RRN3 SMTN PMM1 MRPL10 PPP2R5C TMBIM6 ADGRL1 PTGS1 DIAPH3 RCN3 SNX19 ATF1 SNCA TEC SLC1A4 CIITA HERC5 REEP3 IQCB1 INPP4A NARS1 RIOX2 MEPCE CENPA EHHADH DNA2 ZNF518A ACOT2 SLC38A12 STX16 OSBPL7 RARS2 ZMIZ2 ROGDI RREB1 ATG13 MTO1 IFT122 ZFYVE16 CCDC112 PROCR ELOVL3 HELQ SEPTIN9 ANO8 WDR43 TTC28 NTSR1 KIF4A CCZ1 CIT TCEA3 GGT7 GPC2 BIK NCAPG KRI1 RAB3A MEF2C RNF220 SCUBE1 RPS11 NUDT8 PACC1 ZC3HAV1 MTSS1 KANSL2 CCDC88A UBASH3B VSIR PCM1 NR2C2AP INSR UHRF1 C2orf42 VLDLR ARAP1 LARP4 MUS81 DSN1 SLC75A1 RPL23A SLC10A4 POGLUT1 VASH1 LMO2 CAPZA2 DLL3 NIPAL3 MARK3 CD180 FNDC3B TRPV2 CDC16 GRN THUMPD3 RPL39L DHRS9 GNPDA1 DZIP1L SMC2 TM6SF1 TIMELESS HEATR3 NMNAT3 MBNL1 IRAG2 IDH3A ARRDC2 CST3 ERO1A SIAE P4HA1 NETO2 NSMCE2 ARHGEF40 LMCD1 PFKP GGA2 USP32 STX8 CAST RPL22 MUC19 CEP70 MACROD2 PREX1 WDR36 NUP42 IRAK3 STIL MPV17L2 MSH6 KAT7 AVL9
Column: 41467_2020_20848_MOESM13_ESM.xlsx-Supplementary_Data_10-Unnamed_34
Caption: end we analyzed RNA-Seq data from normal CD34-positive cells obtained from human bone marrow (GSE**10**)  Supplementary Data 10

Paper: PMC7822815 (part 1 of 4)
